Paper: PMC6626719
Source: Rummagene, which extracts columns of genes from supplementary tables. Genes are given as human symbols even where the study used another organism, and not in the table's order.

Column: WJG-25-3151.nxml--Homeobox_genes
Caption: genes exhibit different functions via related mechanisms to promote or inhibit HCC progression (Table **1**)  Homeobox genes show different roles in the progression of hepatocellular carcinomaHOXA13HOXA7HOXB7HMBOX1PROX1NKX3.1
Genes (6): NKX3-1, PROX1, HOXA13, HOXB7, HOXA7, HMBOX1
